Gene lists read by software from the paper's tables and supplementary files (Rummagene). Names were converted to human gene symbols, whatever the organism studied; row order is not kept.

Genes (43): GAPDH ASCL1 CHGB VGF CRMP1 KCNH6 KCNH3 NKX3-1 SCG3 SCGN DPYSL5 SPRR1A APLP1 ONECUT2 C1QL1 ENO2 ZIC2 NTS PIM1 KCNA4 GPRIN1 ATP1A3 FKBP5 AHNAK PRKACB NF1 SIX1 SNTB2 CEL PRRC2C NFASC SYP CHGA TP53INP1 ACLY KRT8 BEX1 SCG2 CABP7 HCN2 KLK1 KRT18 TUBB2B
Column: 41388_2019_750_MOESM1_ESM.xlsx-Sheet1-Name
Caption: and serially transplanted under castrate conditions according to the schema shown in Fig. 1a [**2**]  Supplementary Information

Genes (29): PPP3CC FOXC1 ACLY NEDD4L PIM1 HOXA3 PRKACB SNTB2 ATP2C1 CKAP2 PRRC2C NSMAF FKBP5 CALD1 AHNAK AKAP7 GNAL AP2B1 GATA6 GLMN FASN FGD6 TP53INP1 PHACTR3 PRKAR2B NF1 JAG1 NTS MTA2
Column: 41388_2019_750_MOESM3_ESM.xls-Sheet1-Gene_Gene_symbol
Caption: Supplementary Information

Genes (357): MAN1C1 BEND7 RAD23B MCAM PACS2 CCN2 PDLIM2 GATA6 HOXA3 ATXN1 SLC71A2 AJUBA COX5A CDC6 RBM24 RANBP10 RECK PTBP2 MTHFD2L KRT13 CDCA4 MAP1B SNX8 KCNMA1 BPNT2 AHNAK PSD3 EPPK1 FOXC1 ENTPD6 LPIN1 NUP58 MAP2K2 GID8 USP9Y CBLL1 USP30 FASN ASAP1 PGRMC2 KLF15 REV3L SPMIP4 NT5C2 SPIRE1 ZC3H12C TRIOBP MIB1 NFE2L3 MBNL1 ZNF426 TAF3 DOCK11 GNAL NFYB CCAR1 PPP3CC PHACTR3 EPC1 RPS20 DCAF7 MAP2K3 AKAP7 CXCR4 WDFY3 EMP2 ABCC1 JCAD E2F7 CYP26B1 NR2C1 ERGIC1 NTS NDRG3 LATS2 LARP1B RAPGEF1 TRERF1 NACC2 USP6NL F8 DHX35 IGFBP6 USP45 ACADSB DHCR7 WBP11 AHCY ANKRD11 RNFT2 RPP30 PLCXD2 ARHGEF26 ZMAT3 TNFSF9 NR2F1 BRD7 NAGLU EXOSC6 UBTF PHACTR4 TP53INP1 PRKAR2B PXN SPTBN1 BMPR2 SLC16A1 CAMSAP1 NSD2 RUBCN PSMD9 KIF23 TOX2 RAB2A EFR3B ALDH1A1 CFAP97 CAVIN2 COL12A1 LMNB1 TMX4 RAB12 BACE1 INSIG1 SP3 C6orf136 STAMBP PPM1B AP2B1 MTA2 PURB NAP1L1 FBXO9 PABPN1 NFATC3 ARMC8 ITSN1 BBS7 SESN2 ABCD3 EPB41L1 EPC2 LAMA3 FKBP5 ATG2B ZRANB1 PPA2 PSPC1 MGAT2 AKAP8L PSMD11 BCOR NEDD4L ALDH2 ATP6V0E2 BPTF PRKACB SF3A1 DENND3 CXCL14 FGD6 SLC39A14 CBL DERL1 SPEN THBS1 CENPU KLF9 PNISR FAM199X FHL1 MDM2 SAC3D1 ECPAS RCAN3 MSN REEP1 PYGB ALDH7A1 MIDEAS AMFR CDK12 WASF3 CNTLN RPL27A APBB2 BAP1 KCTD18 HABP4 UQCRB MXRA7 PCBP2 FSD1L NUP210 RNF138 KRAS PHLDA1 IGF1R FUBP3 PER1 COTL1 VSIR HAPLN1 ADRB1 STRBP ANKRD28 SNX30 TAF9B RAB21 RIOK3 LRRFIP1 MAPK1IP1L LIN54 ADNP2 ZC3HAV1 ULK2 PGAP1 FOXM1 MTMR4 RBM33 MCM9 KRT4 MKI67 SIN3A HERPUD2 MCM5 DCAF1 MAP3K9 CDK8 EHD1 S100A14 ATP2C1 NSMCE4A EVL ARHGAP35 PRKCA F2R APOBEC3B NF1 FBXO11 KLF6 DHTKD1 RNMT HP1BP3 ELAVL1 ZNF26 PHTF2 FBN1 NSMAF ROR1 EIF2AK4 DIDO1 CRACD ILRUN PARP16 ASB13 MYO10 SLC35F5 PHC1 CKAP2 PARD6B PDS5A TTC8 S100A9 WDR20 STAT5B FAS ZBED4 HNRNPD MIDN UBE3C TGFBR1 SNTB2 ZBTB10 CTSK ZBTB24 ID4 TLE1 RLIM DPP7 MRGBP ANKRD13C BBC3 USP31 KLF2 CALD1 PEG10 ACLY MRPL19 DST RNF10 PHTF1 PTGER4 AXL SLC6A6 KMT2A NMT2 MIS18BP1 RABL6 CRIM1 CDS2 HECTD2 FAM117A JADE1 BAG5 WNT3 BLTP3B NPNT TSHZ1 NSFL1C SNAP29 CHERP APP WWTR1 SUB1 KIF18B IGDCC4 TM7SF3 CNNM2 NXPE3 NPEPL1 PRRC2C NHLRC2 JAG1 RHOQ CREBBP CDT1 VANGL1 SREBF2 LDLRAD3 HELLS C6orf62 SS18 CD109 SCNN1G RAB22A BMP2K GLMN SQLE NR2F2 CAVIN1 B4GALT6 IRS1 ZNF367 CLPTM1L MYLK PIM1 SIPA1L1 ANKRD1 ANKRD29 SKP2 KIF13A RFLNB FBLN1 EXT2 RAB11FIP1 ILF3
Column: 41388_2019_750_MOESM2_ESM.xls-Table_S1-Unnamed_1
Caption: Supplementary Information

Genes (67): GCHFR IGFL2 WFDC3 TSPAN1 ANK3 TREM1 SLC6A14 STC1 SPINK1 ACSL5 HES1 SPON2 DNAJC4 IFITM1 CXCL8 IFI27 SBSN HPGD MTUS1 VMP1 CD46 TSPAN8 SERPINA1 HLA-DOB OAS1 WIF1 MRPS14 FXYD3 FAM3B KRT17 MX1 TCIM NME7 MBP PAG1 ARRDC3 SELENBP1 ISG20 AGR2 CFI IGFBP3 CLEC2B EGLN3 SCGB3A2 IFITM2 IER3 SPINK4 CYBA MPZL2 ISG15 RIT1 ANKRD10 FOLR1 GLUL SAT1 LOX FGB GBP2 ULBP2 KIT FLRT3 TMEM45B TESC CP CPS1 POLR3K PTPRO
Column: 41388_2019_750_MOESM2_ESM.xls-Table_S1-Unnamed_6
Caption: Supplementary Information

Paper: PMC6756221
